Paper: PMC4482623 (part 37 of 41)
Source: Rummagene, which extracts columns of genes from supplementary tables. Genes are given as human symbols even where the study used another organism, and not in the table's order.

Column: pone.0130743.s007.xls-Top_15-Unnamed_11
Genes (2401): AARS1 AARSD1 AATF ABCD3 ABCE1 ABCF1 ABL1 ACACA ACAT1 ACD ACIN1 ACLY ACP1 ACSL3 ACTA1 ACTA2 ACTB ACTBL2 ACTC1 ACTG1 ACTL6A ACTN1 ACTN4 ACTR1A ACTR2 ACTR3 ADAR ADNP ADRB2 ADRM1 AEBP2 AFDN AGL AGO1 AGO2 AGO3 AGO4 AHCY AHCYL1 AHNAK AHR AHSA1 AICDA AIFM1 AIMP1 AIMP2 AIP AIRE AKAP8 AKAP8L AKAP9 AKT1 AKT2 ALB ALDH18A1 ALDOA ALYREF AMBRA1 AMFR AMOT ANAPC1 ANAPC2 ANAPC4 ANAPC5 ANAPC7 ANKRD28 ANP32A ANP32B ANP32E ANXA1 ANXA2 ANXA5 ANXA7 AP1B1 AP2A1 AP2A2 AP2B1 AP2M1 APBB1 APC APEX1 APP APPL1 APRT AQR AR ARAF ARF1 ARF4 ARF6 ARHGDIA ARHGEF2 ARID1A ARID1B ARID3A ARID4A ARID5B ARIH1 ARIH2 ARNT ARPC1B ARPC2 ARPC3 ARPC4 ARRB1 ARRB2 ASB6 ASCC3 ASH2L ASNS ASS1 ATAD3A ATAD3B ATF2 ATF3 ATF4 ATF7IP ATG7 ATIC ATM ATN1 ATP1A1 ATP2A2 ATP5F1A ATP5F1B ATP5F1C ATP5ME ATP5PO ATP6V1A ATP6V1B2 ATP6V1F ATR ATXN1 ATXN10 ATXN2 ATXN2L ATXN3 AURKA AURKB AXIN1 BABAM1 BABAM2 BACH1 BAG1 BAG2 BAG3 BAG4 BAG6 BANF1 BARD1 BASP1 BAX BAZ1A BAZ1B BCAP31 BCAR1 BCAS2 BCCIP BCL10 BCL11A BCL2 BCL2L1 BCL2L11 BCL3 BCL6 BCLAF1 BCOR BCR BHLHE40 BID BIRC2 BIRC3 BIRC5 BLM BLMH BMAL1 BMI1 BMPR1B BMX BOLA2 BOP1 BPTF BRAF BRCA1 BRCA2 BRCC3 BRD4 BRD7 BRIX1 BRMS1 BSG BTBD1 BTBD2 BTF3 BTK BTRC BUB1B BUB3 BYSL BZW2 C1QBP CACNA1A CACYBP CAD CALCOCO2 CALM1 CALM2 CALM3 CALR CALU CAMK1 CAMK2A CAMKK2 CAND1 CANX CAP1 CAPN1 CAPNS1 CAPRIN1 CAPZA1 CAPZA2 CAPZB CARM1 CARS1 CASK CASP2 CASP3 CASP7 CASP8 CAV1 CAVIN1 CAVIN3 CBL CBLB CBR1 CBX1 CBX3 CBX4 CBX5 CBX6 CBX8 CCAR1 CCAR2 CCDC6 CCNA1 CCNA2 CCNB1 CCND1 CCND3 CCNE1 CCNT1 CCP110 CCT2 CCT3 CCT4 CCT5 CCT6A CCT7 CCT8 CD2AP CD4 CD44 CD81 CDC16 CDC20 CDC23 CDC25A CDC25B CDC25C CDC27 CDC34 CDC37 CDC42 CDC45 CDC5L CDC6 CDC7 CDC73 CDCA8 CDH1 CDH2 CDK1 CDK11A CDK11B CDK12 CDK13 CDK16 CDK18 CDK2 CDK20 CDK3 CDK4 CDK5 CDK5R1 CDK6 CDK7 CDK8 CDK9 CDKN1A CDKN1B CDKN2A CDKN2AIP CDT1 CDYL CEBPA CEBPB CEBPD CEBPZ CENPA CENPB CEP170 CFL1 CFTR CHAF1A CHCHD3 CHD1 CHD3 CHD4 CHD8 CHEK1 CHEK2 CHERP CHFR CHRAC1 CHTF18 CHTOP CHUK CIRBP CKAP4 CKAP5 CKB CKS1B CKS2 CLASP2 CLIC1 CLINT1 CLK3 CLN3 CLN5 CLNS1A CLTA CLTC CLTCL1 CLU CNBP CNOT7 CNTN2 COIL COMMD1 COP1 COPA COPB1 COPB2 COPG1 COPS2 COPS3 COPS4 COPS5 COPS6 COPS7A COPS7B COPS8 CORO1C COXFA4 CPNE1 CPS1 CPSF1 CPSF2 CPSF6 CPSF7 CPT1A CREB1 CREBBP CRK CRKL CRMP1 CRNKL1 CRYAB CSDE1 CSE1L CSK CSNK1A1 CSNK1D CSNK1E CSNK2A1 CSNK2A2 CSNK2B CSTF2 CTBP1 CTBP2 CTCF CTDP1 CTNNA1 CTNNB1 CTNNBL1 CTNND1 CTPS1 CTSD CTTN CUL1 CUL2 CUL3 CUL4A CUL4B CUL5 CYCS DAB2 DAP3 DAPK1 DARS1 DAXX DAZAP1 DAZAP2 DBN1 DBNL DCAF1 DCAF11 DCAF7 DCAF8 DCC DCD DCPS DCTN1 DCTN2 DCUN1D1 DCUN1D5 DDA1 DDB1 DDB2 DDIT3 DDOST DDX1 DDX17 DDX18 DDX20 DDX21 DDX23 DDX24 DDX27 DDX39A DDX39B DDX3X DDX41 DDX42 DDX46 DDX47 DDX5 DDX50 DDX52 DDX56 DDX6 DEK DFFB DHX15 DHX30 DHX36 DHX38 DHX8 DHX9 DICER1 DIDO1 DIMT1 DIS3 DISC1 DKC1 DLD DLG4 DMAP1 DNAJA1 DNAJA2 DNAJA3 DNAJB1 DNAJB11 DNAJB6 DNAJC10 DNAJC7 DNAJC9 DNM1 DNM1L DNM2 DNMT1 DNMT3A DNMT3B DOCK7 DPF2 DPYSL2 DRG1 DSG1 DSN1 DSP DST DSTN DTL DVL1 DVL2 DYNC1H1 DYNC1I2 DYNC1LI1 DYNC1LI2 DYNLL1 DYNLT1 DYRK1A DYRK1B DYRK2 E2F1 E2F4 E2F6 EBNA1BP2 ECPAS ECT2 EDC4 EED EEF1A1 EEF1A2 EEF1AKMT3 EEF1B2 EEF1D EEF1E1 EEF1G EEF2 EEF2K EFTUD2 EGFR EHMT1 EHMT2 EIF1B EIF2A EIF2AK2 EIF2B2 EIF2B3 EIF2S1 EIF2S2 EIF2S3 EIF3A EIF3B EIF3C EIF3CL EIF3D EIF3E EIF3F EIF3G EIF3H EIF3I EIF3J EIF3K EIF3L EIF3M EIF4A1 EIF4A2 EIF4A3 EIF4B EIF4E EIF4G1 EIF4H EIF5 EIF5A EIF5B EIF6 ELAVL1 ELK1 ELOB ELOC ELP1 EMD ENO1 ENO2 EP300 EP400 EPAS1 EPB41L1 EPB41L3 EPHA2 EPN1 EPPK1 EPRS1 EPS15 EPS8 ERBB2 ERBB3 ERBB4 ERBIN ERC1 ERCC2 ERCC3 ERCC6 ERCC8 ERG ERH ERLIN2 ERVW-1 ESR1 ESR2 ESRRA ETS1 ETV5 ETV6 EWSR1 EXO1 EXOSC10 EXOSC2 EXOSC5 EXOSC6 EXOSC9 EZH2 EZR FADD FAF1 FAF2 FAM120A FANCA FANCC FANCD2 FANCI FARSA FARSB FAS FASLG FASN FAU FBL FBXL5 FBXO11 FBXO21 FBXO25 FBXO3 FBXO5 FBXO6 FBXO7 FBXW11 FBXW4 FBXW5 FBXW7 FBXW8 FEM1B FEN1 FERMT2 FGFR1OP2 FH FHL1 FHL2 FIP1L1 FKBP1A FKBP3 FKBP4 FKBP5 FKBP8 FLG2 FLII FLNA FLNB FLNC FLOT1 FLOT2 FMNL1 FMR1 FN1 FOS FOXM1 FOXO1 FOXO3 FSCN1 FTH1 FTSJ3 FUBP1 FUBP3 FUS FXR1 FXR2 FYN FYTTD1 FZR1 G3BP1 G3BP2 G6PD GABARAPL1 GABARAPL2 GADD45A GANAB GAPDH GAPVD1 GAR1 GART GATA1 GATAD2A GATAD2B GCN1 GDI1 GDI2 GEMIN4 GEMIN5 GFAP GFPT1 GGA1 GIGYF2 GIT1 GLRX3 GLUD1 GLYR1 GMNN GMPS GNAI2 GNAI3 GNB1 GNB2 GNL2 GNL3 GOLGA2 GORASP2 GPN1 GPS1 GRB2 GRIP1 GRK2 GRK5 GRSF1 GRWD1 GSK3A GSK3B GSN GSPT1 GSR GSTK1 GSTP1 GTF2A1 GTF2B GTF2E1 GTF2E2 GTF2F1 GTF2H1 GTF2I GTF3C1 GTF3C3 GTF3C4 GTPBP4 H1-0 H1-1 H1-10 H1-2 H1-3 H1-4 H1-5 H2AC11 H2AC14 H2AC15 H2AC16 H2AC17 H2AC18 H2AC20 H2AC21 H2AC4 H2AC7 H2AC8 H2AX H2AZ1 H2AZ2 H2BC12 H2BC13 H2BC21 H2BC3 H3-3A H3-4 H3C1 H3C14 H3C6 H4C1 H4C11 H4C12 H4C13 H4C14 H4C15 H4C16 H4C2 H4C3 H4C4 H4C5 H4C6 H4C8 H4C9 HACD3 HACL2 HADHA HADHB HARS1 HAT1 HAX1 HBA1 HCFC1 HCK HDAC1 HDAC11 HDAC2 HDAC3 HDAC4 HDAC5 HDAC6 HDAC7 HDAC8 HDAC9 HDGF HDLBP HEATR1 HECW2 HELZ HERC2 HES1 HEXIM1 HGS HIF1A HIPK2 HIPK3 HK1 HK2 HLTF HMGA1 HMGB1 HMGB2 HNF4A HNRNPA0 HNRNPA1 HNRNPA2B1 HNRNPA3 HNRNPAB HNRNPC HNRNPCL1 HNRNPD HNRNPDL HNRNPF HNRNPH1 HNRNPH2 HNRNPH3 HNRNPK HNRNPL HNRNPM HNRNPR HNRNPU HNRNPUL1 HNRNPUL2 HP1BP3 HRAS HRNR HSD17B10 HSD17B12 HSF1 HSF2 HSP90AA1 HSP90AB1 HSP90B1 HSPA1A HSPA1B HSPA1L HSPA2 HSPA4 HSPA4L HSPA5 HSPA6 HSPA8 HSPA9 HSPB1 HSPBP1 HSPD1 HSPE1 HSPH1 HTATSF1 HTRA2 HTT HUWE1 HYOU1 IARS1 IARS2 ICAM1 IFIT3 IFT54 IGBP1 IGF1R IGF2BP1 IGF2BP2 IGF2BP3 IGSF8 IK IKBKB IKBKE IKBKG IKZF1 IL7R ILF2 ILF3 ILK IMMT IMPDH2 ING1 ING2 ING3 INPPL1 INSIG2 INSR INTS1 INTS3 IPO11 IPO4 IPO5 IPO7 IPO9 IQCB1 IQGAP1 IRAK1 IRF1 IRF2 IRF3 IRF5 IRF7 IRS1 IRS2 IRS4 ISG15 ISOC1 ITCH ITGA4 ITGB1 ITSN1 ITSN2 JAK1 JAK2 JUN JUNB JUND JUP KARS1 KAT2A KAT2B KAT5 KAT6A KAT7 KATNA1 KBTBD7 KCMF1 KCTD10 KDM1A KDM5A KDM5B KDM5C KEAP1 KHDRBS1 KHDRBS2 KHSRP KIF23 KIF2C KIF4A KIF5B KLC1 KLC2 KLF4 KLF5 KLHL12 KLHL13 KLHL15 KLHL22 KMT2A KMT5A KPNA1 KPNA2 KPNA3 KPNA4 KPNA6 KPNB1 KRAS KRR1 KRT1 KRT10 KRT13 KRT14 KRT16 KRT17 KRT18 KRT19 KRT2 KRT5 KRT6A KRT6B KRT75 KRT76 KRT8 KRT9 LAGE3 LAMP2 LAMTOR3 LARP1 LARP4 LARP4B LARP7 LARS1 LAS1L LATS1 LATS2 LBR LCK LDHA LDHB LEO1 LGALS1 LGALS3BP LIG3 LIG4 LIMA1 LIMK1 LLGL1 LMAN1 LMNA LMNB1 LMNB2 LNX1 LONP1 LPP LRIF1 LRPPRC LRRC47 LRRC59 LRRK2 LRSAM1 LSM1 LSM12 LSM2 LSM3 LSM4 LUC7L LUC7L2 LUC7L3 LYAR LYN LZTR1 MACF1 MACROH2A1 MAD2L1 MAFG MAGEA11 MAGEB2 MAGED1 MAGED2 MAGOH MAP1B MAP1LC3A MAP1LC3B MAP2 MAP2K1 MAP2K3 MAP2K4 MAP2K7 MAP3K1 MAP3K11 MAP3K14 MAP3K3 MAP3K5 MAP3K7 MAP4 MAPK1 MAPK10 MAPK13 MAPK14 MAPK3 MAPK6 MAPK7 MAPK8 MAPK8IP2 MAPK9 MAPRE1 MAPT MARCKS MARK2 MARK4 MAT2A MAT2B MATR3 MAVS MAX MBD1 MBD3 MBNL1 MCCC1 MCCC2 MCL1 MCM10 MCM2 MCM3 MCM4 MCM5 MCM6 MCM7 MCMBP MCRS1 MDC1 MDH1 MDH2 MDM2 MDM4 MDN1 MEAF6 MECP2 MED1 MED12 MED14 MED16 MED17 MED21 MED23 MED24 MED25 MED28 MED4 MED6 MED7 MED9 MEF2A MEF2C MEF2D MEN1 MEPCE MET MFAP1 MGA MGMT MID1 MIF MKI67 MKNK2 MLH1 MME MMS19 MNAT1 MOB1A MOB4 MORF4L1 MORF4L2 MOV10 MPG MRE11 MRPL1 MRPL10 MRPL11 MRPL12 MRPL14 MRPL15 MRPL19 MRPL2 MRPL23 MRPL24 MRPL28 MRPL37 MRPL38 MRPL39 MRPL4 MRPL41 MRPL43 MRPL44 MRPL45 MRPL49 MRPL58 MRPS15 MRPS16 MRPS18B MRPS21 MRPS22 MRPS23 MRPS26 MRPS27 MRPS28 MRPS34 MRPS7 MRPS9 MRTO4 MSH2 MSH6 MSN MST1R MTA1 MTA2 MTA3 MTCH2 MTDH MTHFD1 MTOR MTREX MYB MYBBP1A MYC MYCBP MYCBP2 MYD88 MYH10 MYH14 MYH9 MYL12A MYL12B MYL6 MYO1B MYO1C MYO1D MYO1E MYO6 MYOD1 NAA38 NACA NACC1 NAE1 NAP1L1 NAP1L4 NAPA NARS1 NASP NAT10 NBN NBR1 NCAPD2 NCBP1 NCOA1 NCOA2 NCOA3 NCOA6 NCOR1 NCOR2 NCSTN NDEL1 NDRG1 NDUFA5 NDUFA7 NDUFA9 NDUFS1 NDUFS2 NDUFS3 NDUFV1 NEDD4 NEDD4L NEDD8 NEFH NEK2 NEK6 NELFB NELFCD NENF NF1 NFE2L2 NFKB1 NFKB2 NFKBIA NFX1 NFYA NFYB NFYC NHERF1 NHP2 NIF3L1 NIFK NIPSNAP2 NKRF NLK NME1 NME2 NMT1 NOC2L NOLC1 NONO NOP14 NOP2 NOP56 NOP58 NOS2 NOS3 NOTCH1 NPEPPS NPLOC4 NPM1 NR0B2 NR1H3 NR1I2 NR2C1 NR3C1 NR4A1 NRF1 NRIP1 NSD2 NSF NSFL1C NSUN2 NTPCR NTRK1 NUB1 NUBP2 NUCLEOLIN NUDC NUDCD2 NUDT1 NUDT16L1 NUDT21 NUFIP2 NUMA1 NUP107 NUP133 NUP153 NUP155 NUP188 NUP205 NUP210 NUP214 NUP50 NUP62 NUP88 NUP93 NUP98 NXF1 OGA OGT OLA1 OPA1 OPTN ORC2 ORC4 ORC6 OS9 OSBP OSGEP OSTF1 OTUB1 OXSR1 P3H1 P4HA1 P4HB PA2G4 PAAF1 PABPC1 PABPC4 PABPN1 PACRG PAF1 PAFAH1B1 PAFAH1B2 PAFAH1B3 PAICS PAK1 PAK2 PAK4 PAN2 PAPOLA PARD3 PARK7 PARP1 PAWR PAXIP1 PBK PBRM1 PC PCBD1 PCBP1 PCBP2 PCGF1 PCGF2 PCGF3 PCGF6 PCK1 PCMT1 PCNA PDCD10 PDCD11 PDCD4 PDCD5 PDCD6 PDCD6IP PDE4D PDE4DIP PDGFRB PDHB PDIA3 PDIA4 PDIA6 PDLIM5 PDLIM7 PDPK1 PDS5A PDS5B PDXK PELO PELP1 PES1 PEX14 PFAS PFDN1 PFDN2 PFDN5 PFKL PFKM PFKP PFN1 PGAM5 PGD PGK1 PGR PGRMC1 PHAX PHB1 PHB2 PHC2 PHF1 PHF5A PHF8 PHGDH PHKG2 PI4KA PIAS1 PIAS2 PIAS3 PIAS4 PICALM PIK3CA PIK3R1 PIK3R2 PIM1 PIN1 PINK1 PINX1 PJA1 PKM PKN1 PKN2 PKP2 PLCG1 PLEC PLIN3 PLK1 PLOD1 PLOD2 PLOD3 PLRG1 PLSCR1 PML PMS1 PMS2 PNKP PNN PNO1 PNP POGZ POLA1 POLD1 POLH POLR1A POLR1C POLR2A POLR2B POLR2C POLR2D POLR2E POLR2G POLR2H POLR2J POP1 POT1 POU2F1 POU5F1 PPA1 PPAN PPARG PPARGC1A PPIA PPIB PPID PPIH PPIL1 PPM1B PPM1G PPP1CA PPP1CB PPP1CC PPP1R10 PPP1R12A PPP1R8 PPP2CA PPP2CB PPP2R1A PPP2R1B PPP2R2A PPP2R2B PPP2R2D PPP2R5C PPP4C PPP5C PPP6C PPP6R1 PPP6R3 PPT2 PQBP1 PRAME PRC1 PRDX1 PRDX2 PRDX3 PRDX4 PRDX5 PRDX6 PRKAA1 PRKAA2 PRKACA PRKACB PRKAR1A PRKAR2A PRKCA PRKCB PRKCD PRKCE PRKCI PRKCZ PRKD1 PRKDC PRKN PRKRA PRMT1 PRMT3 PRMT5 PRP4K PRPF19 PRPF3 PRPF31 PRPF39 PRPF4 PRPF40A PRPF6 PRPF8 PRPSAP1 PRRC2A PRRC2C PRSS3 PSAP PSAT1 PSEN1 PSEN2 PSIP1 PSMA1 PSMA2 PSMA3 PSMA4 PSMA5 PSMA6 PSMA7 PSMA8 PSMB1 PSMB2 PSMB3 PSMB4 PSMB5 PSMB6 PSMB7 PSMB8 PSMC1 PSMC2 PSMC3 PSMC4 PSMC5 PSMC6 PSMD1 PSMD10 PSMD11 PSMD12 PSMD13 PSMD14 PSMD2 PSMD3 PSMD4 PSMD5 PSMD6 PSMD7 PSMD8 PSMD9 PSME1 PSME2 PSME3 PSPC1 PTBP1 PTBP2 PTBP3 PTCD3 PTEN PTGES3 PTGS2 PTK2 PTK2B PTMA PTPA PTPN1 PTPN11 PTPN14 PTPN23 PUF60 PUM1 PUM3 PURA PURB PWP1 PWP2 PXN PYCR1 PYM1 QKI QPCT RAB10 RAB11A RAB14 RAB1A RAB1B RAB5A RAB5C RAB7A RAC1 RAC2 RACK1 RAD18 RAD21 RAD23A RAD23B RAD50 RAD51 RAE1 RAF1 RALY RAN RANBP1 RANBP2 RANBP3 RANBP9 RANGAP1 RAP1B RAP1GDS1 RARA RARS1 RASA1 RASSF1 RAVER1 RB1 RB1CC1 RBBP4 RBBP5 RBBP6 RBBP7 RBBP8 RBCK1 RBFOX2 RBL1 RBL2 RBM10 RBM14 RBM15 RBM17 RBM23 RBM25 RBM28 RBM3 RBM39 RBM4 RBM42 RBM4B RBM7 RBM8A RBMX RBMXL2 RBX1 RCBTB1 RCC1 RCC2 RCHY1 RCN1 RCN2 RCOR1 RCOR3 RDX RECQL5 RELA RELB REST RFC1 RFC2 RFC4 RFC5 RFWD3 RHOA RHOT2 RICTOR RIF1 RING1 RIOK1 RIOK2 RIPK1 RIPK2 RMDN3 RNF10 RNF11 RNF111 RNF114 RNF115 RNF126 RNF168 RNF185 RNF2 RNF20 RNF4 RNF40 RNF7 RNF8 RNH1 RNMT RNPS1 RPA1 RPA2 RPA3 RPAP1 RPAP3 RPL10 RPL10A RPL10L RPL11 RPL12 RPL13 RPL13A RPL14 RPL15 RPL17 RPL18 RPL18A RPL19 RPL21 RPL22 RPL23 RPL23A RPL24 RPL26 RPL26L1 RPL27 RPL27A RPL28 RPL29 RPL3 RPL30 RPL31 RPL32 RPL34 RPL35 RPL35A RPL36 RPL36A RPL36AL RPL37 RPL37A RPL38 RPL4 RPL5 RPL6 RPL7 RPL7A RPL7L1 RPL8 RPL9 RPLP0 RPLP1 RPLP2 RPN1 RPN2 RPP30 RPS10 RPS11 RPS12 RPS13 RPS14 RPS15 RPS15A RPS16 RPS17 RPS18 RPS19 RPS2 RPS20 RPS21 RPS23 RPS24 RPS25 RPS26 RPS27 RPS27A RPS27L RPS28 RPS29 RPS3 RPS3A RPS4X RPS5 RPS6 RPS6KA1 RPS6KA3 RPS6KA5 RPS6KA6 RPS6KB1 RPS7 RPS8 RPS9 RPSA RPTOR RRBP1 RRM1 RRP12 RRP1B RRP7A RRS1 RSF1 RSL1D1 RSU1 RTF1 RUNX1 RUNX2 RUVBL1 RUVBL2 RXRA RYBP RYK S100A10 S100A7 S100A8 S100A9 SAE1 SAFB SAFB2 SAMHD1 SAP18 SAP30 SAP30BP SARNP SARS2 SART1 SART3 SAT1 SATB1 SCAF11 SCAMP3 SCO2 SDF4 SDHA SDHB SEC13 SEC16A SEC22B SEC23A SEC23B SEC24A SEC24C SEC61A1 SEC61B SENP1 SENP3 SERBP1 SERPINB9 SERPINH1 SERTAD1 SET SETDB1 SF1 SF3A1 SF3A2 SF3A3 SF3B1 SF3B2 SF3B3 SF3B4 SF3B6 SFN SFPQ SFXN1 SGK1 SGTA SH3GL1 SH3GL2 SH3GLB1 SH3KBP1 SHC1 SHKBP1 SHMT1 SHMT2 SIAH1 SIAH2 SIN3A SIN3B SIRT1 SIRT2 SIRT3 SIRT5 SIRT7 SKI SKIC8 SKIL SKP1 SKP2 SLC16A1 SLC25A1 SLC25A10 SLC25A11 SLC25A13 SLC25A3 SLC25A4 SLC25A5 SLC25A6 SLC3A2 SLIRP SLTM SLU7 SLX4 SMAD1 SMAD2 SMAD3 SMAD4 SMAD5 SMAD6 SMAD7 SMAD9 SMARCA2 SMARCA4 SMARCA5 SMARCAD1 SMARCB1 SMARCC1 SMARCC2 SMARCD1 SMARCD2 SMARCE1 SMC1A SMC2 SMC3 SMC4 SMCHD1 SMG1 SMN1 SMNDC1 SMU1 SMURF1 SMURF2 SMYD3 SNAI1 SNAP23 SNCA SND1 SNIP1 SNRNP200 SNRNP40 SNRNP70 SNRPA SNRPA1 SNRPB SNRPB2 SNRPC SNRPD1 SNRPD2 SNRPD3 SNRPE SNRPF SNRPG SNU13 SNW1 SNX3 SNX6 SOCS1 SOCS3 SOD1 SON SOS1 SOX2 SP1 SP100 SP3 SPART SPEN SPIN1 SPOP SPRY2 SPTAN1 SPTBN1 SQSTM1 SRC SREBF1 SREBF2 SREK1 SRP14 SRP68 SRP72 SRP9 SRPK1 SRPK2 SRPK3 SRPRB SRRM1 SRRM2 SRRT SRSF1 SRSF10 SRSF11 SRSF2 SRSF3 SRSF4 SRSF5 SRSF6 SRSF7 SRSF8 SRSF9 SSB SSBP1 SSR1 SSR4 SSRP1 ST13 STAG1 STAG2 STAM STAM2 STAT1 STAT3 STAT5A STAT6 STAU1 STIP1 STK11 STK24 STK25 STK26 STK3 STK38 STK4 STMN1 STOM STOML2 STRAP STRBP STRIP1 STRN STRN3 STRN4 STUB1 STX7 SUB1 SUGP1 SUGT1 SUMO1 SUMO2 SUMO3 SUMO4 SUPT16H SUPT5H SUV39H1 SUZ12 SVIL SYK SYNCRIP SYVN1 TAB1 TAB2 TADA2A TAF1 TAF15 TAF1B TAF6 TAF9 TAGLN2 TAL1 TARDBP TARS1 TAT TBCB TBCD TBK1 TBL1XR1 TBL2 TBP TCEA1 TCEA2 TCERG1 TCF3 TCF4 TCF7L2 TCOF1 TCP1 TDG TDP2 TECR TELO2 TERF1 TERF2 TERF2IP TERT TFAM TFAP2A TFAP2C TFAP4 TFDP1 TFG TFRC TGFBR1 TGFBR2 TGM2 THOC1 THOC2 THOC6 THRA THRAP3 TIA1 TIAL1 TIMM13 TIMM50 TINF2 TJP1 TJP2 TK1 TKT TLE1 TLN1 TMED10 TMED9 TMOD3 TMPO TNF TNFAIP3 TNFRSF1A TNK2 TNPO1 TNRC6B TOB1 TOE1 TOLLIP TOM1L1 TOMM34 TOMM40 TOMM70 TONSL TOP1 TOP2A TOP2B TOPBP1 TOPORS TP53 TP53BP1 TP53BP2 TP53RK TP63 TP73 TPD52L2 TPI1 TPM1 TPM3 TPM4 TPR TPT1 TPX2 TRA2A TRA2B TRAF1 TRAF2 TRAF3 TRAF4 TRAF6 TRAP1 TRIB3 TRIM21 TRIM23 TRIM24 TRIM25 TRIM26 TRIM27 TRIM28 TRIM32 TRIM33 TRIM37 TRIM39 TRIM5 TRIM63 TRIP12 TRIP13 TRIP6 TRMT112 TRMT1L TRMT2A TRRAP TSC1 TSC2 TSC22D1 TSG101 TSLIG3A TSLIG3B TSR1 TTC1 TTLL12 TTN TUBA1A TUBA1B TUBA1C TUBA3C TUBA4A TUBB TUBB1 TUBB2A TUBB2B TUBB3 TUBB4A TUBB4B TUBB6 TUBG1 TUFM TUT4 TWF2 TXN TXNDC5 TXNL1 TXNRD1 TYK2 TYMS U2AF1 U2AF2 U2SURP UBA1 UBA2 UBA5 UBA52 UBAP2L UBASH3B UBB UBC UBD UBE2A UBE2B UBE2C UBE2D1 UBE2D2 UBE2D3 UBE2D4 UBE2E1 UBE2E2 UBE2E3 UBE2H UBE2I UBE2J1 UBE2K UBE2L3 UBE2M UBE2N UBE2S UBE2V1 UBE2V2 UBE2W UBE3A UBE3C UBE4B UBL4A UBQLN1 UBQLN2 UBQLN4 UBR1 UBR4 UBR5 UBTF UBXN1 UBXN6 UBXN7 UCHL1 UCHL3 UCHL5 UFD1 UFM1 UGGT1 UGP2 UHRF1 UHRF2 UIMC1 UNC45A UPF1 UPF2 UPF3B UQCRB UQCRC1 UQCRC2 USF1 USP10 USP11 USP14 USP15 USP19 USP2 USP21 USP25 USP28 USP34 USP39 USP4 USP5 USP7 USP8 USP9X UTP14A UTP20 VAMP2 VAPA VAPB VARS1 VASN VASP VAV1 VAV2 VBP1 VCAM1 VCL VCP VDAC1 VDAC2 VDAC3 VDR VHL VIM VPS26A VPS35 VPS4B VRK1 VTA1 VTN WAPL WARS1 WAS WBP4 WDHD1 WDR1 WDR12 WDR18 WDR26 WDR33 WDR36 WDR4 WDR48 WDR5 WDR6 WDR77 WDR82 WEE1 WIZ WNK1 WRN WRNIP1 WWOX WWP1 WWP2 XAB2 XIAP XPC XPO1 XPO5 XPO7 XPOT XRCC1 XRCC4 XRCC5 XRCC6 XRN1 XRN2 YAF2 YAP1 YBX1 YBX3 YEATS4 YES1 YLPM1 YTHDC1 YTHDC2 YTHDF1 YTHDF2 YWHAB YWHAE YWHAG YWHAH YWHAQ YWHAZ YY1 YY1AP1 ZAP70 ZBTB16 ZBTB2 ZC3H11A ZC3H13 ZC3H18 ZC3HAV1 ZCCHC3 ZCCHC8 ZEB2 ZFP36 ZFR ZHX1 ZMYM2 ZMYM3 ZNF24 ZNF281 ZNF326 ZNF638 ZNF687 ZNRD2 ZPR1 ZRANB2 ZWINT ZYG11B ZYX

Column: pone.0130743.s007.xls-Top_15-Unnamed_12
Genes (2402): AARS1 AARSD1 AATF ABCD3 ABCE1 ABCF1 ABL1 ACACA ACAT1 ACD ACIN1 ACLY ACP1 ACSL3 ACTA1 ACTA2 ACTB ACTBL2 ACTC1 ACTG1 ACTL6A ACTN1 ACTN4 ACTR1A ACTR2 ACTR3 ADAR ADNP ADRB2 ADRM1 AEBP2 AFDN AGL AGO1 AGO2 AGO3 AGO4 AHCY AHCYL1 AHNAK AHR AHSA1 AICDA AIFM1 AIMP1 AIMP2 AIP AIRE AKAP8 AKAP8L AKAP9 AKT1 AKT2 ALB ALDH18A1 ALDOA ALYREF AMBRA1 AMFR AMOT ANAPC1 ANAPC2 ANAPC4 ANAPC5 ANAPC7 ANKRD28 ANP32A ANP32B ANP32E ANXA1 ANXA2 ANXA5 ANXA7 AP1B1 AP2A1 AP2A2 AP2B1 AP2M1 APBB1 APC APEX1 APP APPL1 APRT AQR AR ARAF ARF1 ARF4 ARF6 ARHGDIA ARHGEF2 ARID1A ARID1B ARID3A ARID4A ARID5B ARIH1 ARIH2 ARNT ARPC1B ARPC2 ARPC3 ARPC4 ARRB1 ARRB2 ASB6 ASCC3 ASH2L ASNS ASS1 ATAD3A ATAD3B ATF2 ATF3 ATF4 ATF7IP ATG7 ATIC ATM ATN1 ATP1A1 ATP2A2 ATP5F1A ATP5F1B ATP5F1C ATP5ME ATP5PO ATP6V1A ATP6V1B2 ATP6V1F ATR ATXN1 ATXN10 ATXN2 ATXN2L ATXN3 AURKA AURKB AXIN1 BABAM1 BABAM2 BACH1 BAG1 BAG2 BAG3 BAG4 BAG6 BANF1 BARD1 BASP1 BAX BAZ1A BAZ1B BCAP31 BCAR1 BCAS2 BCCIP BCL10 BCL11A BCL2 BCL2L1 BCL2L11 BCL3 BCL6 BCLAF1 BCOR BCR BHLHE40 BID BIRC2 BIRC3 BIRC5 BLM BLMH BMAL1 BMI1 BMPR1B BMX BOLA2 BOP1 BPTF BRAF BRCA1 BRCA2 BRCC3 BRD4 BRD7 BRIX1 BRMS1 BSG BTBD1 BTBD2 BTF3 BTK BTRC BUB1B BUB3 BYSL BZW2 C1QBP CACNA1A CACYBP CAD CALCOCO2 CALM1 CALM2 CALM3 CALR CALU CAMK1 CAMK2A CAMKK2 CAND1 CANX CAP1 CAPN1 CAPNS1 CAPRIN1 CAPZA1 CAPZA2 CAPZB CARM1 CARS1 CASK CASP2 CASP3 CASP7 CASP8 CAV1 CAVIN1 CAVIN3 CBL CBLB CBR1 CBX1 CBX3 CBX4 CBX5 CBX6 CBX8 CCAR1 CCAR2 CCDC6 CCNA1 CCNA2 CCNB1 CCND1 CCND3 CCNE1 CCNT1 CCP110 CCT2 CCT3 CCT4 CCT5 CCT6A CCT7 CCT8 CD2AP CD4 CD44 CD81 CDC16 CDC20 CDC23 CDC25A CDC25B CDC25C CDC27 CDC34 CDC37 CDC42 CDC45 CDC5L CDC6 CDC7 CDC73 CDCA8 CDH1 CDH2 CDK1 CDK11A CDK11B CDK12 CDK13 CDK16 CDK18 CDK2 CDK20 CDK3 CDK4 CDK5 CDK5R1 CDK6 CDK7 CDK8 CDK9 CDKN1A CDKN1B CDKN2A CDKN2AIP CDT1 CDYL CEBPA CEBPB CEBPD CEBPZ CENPA CENPB CEP170 CFL1 CFTR CHAF1A CHCHD3 CHD1 CHD3 CHD4 CHD8 CHEK1 CHEK2 CHERP CHFR CHRAC1 CHTF18 CHTOP CHUK CIRBP CKAP4 CKAP5 CKB CKS1B CKS2 CLASP2 CLIC1 CLINT1 CLK3 CLN3 CLN5 CLNS1A CLTA CLTC CLTCL1 CLU CNBP CNOT7 CNTN2 COIL COMMD1 COP1 COPA COPB1 COPB2 COPG1 COPS2 COPS3 COPS4 COPS5 COPS6 COPS7A COPS7B COPS8 CORO1C COXFA4 CPNE1 CPS1 CPSF1 CPSF2 CPSF6 CPSF7 CPT1A CREB1 CREBBP CRK CRKL CRMP1 CRNKL1 CRYAB CSDE1 CSE1L CSK CSNK1A1 CSNK1D CSNK1E CSNK2A1 CSNK2A2 CSNK2B CSTF2 CTBP1 CTBP2 CTCF CTDP1 CTNNA1 CTNNB1 CTNNBL1 CTNND1 CTPS1 CTSD CTTN CUL1 CUL2 CUL3 CUL4A CUL4B CUL5 CYCS DAB2 DAP3 DAPK1 DARS1 DAXX DAZAP1 DAZAP2 DBN1 DBNL DCAF1 DCAF11 DCAF7 DCAF8 DCC DCD DCPS DCTN1 DCTN2 DCUN1D1 DCUN1D5 DDA1 DDB1 DDB2 DDIT3 DDOST DDX1 DDX17 DDX18 DDX20 DDX21 DDX23 DDX24 DDX27 DDX39A DDX39B DDX3X DDX41 DDX42 DDX46 DDX47 DDX5 DDX50 DDX52 DDX56 DDX6 DEK DFFB DHX15 DHX30 DHX36 DHX38 DHX8 DHX9 DICER1 DIDO1 DIMT1 DIS3 DISC1 DKC1 DLD DLG4 DMAP1 DNAJA1 DNAJA2 DNAJA3 DNAJB1 DNAJB11 DNAJB6 DNAJC10 DNAJC7 DNAJC9 DNM1 DNM1L DNM2 DNMT1 DNMT3A DNMT3B DOCK7 DPF2 DPYSL2 DRG1 DSG1 DSN1 DSP DST DSTN DTL DVL1 DVL2 DYNC1H1 DYNC1I2 DYNC1LI1 DYNC1LI2 DYNLL1 DYNLT1 DYRK1A DYRK1B DYRK2 E2F1 E2F4 E2F6 EBNA1BP2 ECPAS ECT2 EDC4 EED EEF1A1 EEF1A2 EEF1AKMT3 EEF1B2 EEF1D EEF1E1 EEF1G EEF2 EEF2K EFTUD2 EGFR EHMT1 EHMT2 EIF1B EIF2A EIF2AK2 EIF2B2 EIF2B3 EIF2S1 EIF2S2 EIF2S3 EIF3A EIF3B EIF3C EIF3CL EIF3D EIF3E EIF3F EIF3G EIF3H EIF3I EIF3J EIF3K EIF3L EIF3M EIF4A1 EIF4A2 EIF4A3 EIF4B EIF4E EIF4G1 EIF4H EIF5 EIF5A EIF5B EIF6 ELAVL1 ELK1 ELOB ELOC ELP1 EMD ENO1 ENO2 EP300 EP400 EPAS1 EPB41L1 EPB41L3 EPHA2 EPN1 EPPK1 EPRS1 EPS15 EPS8 ERBB2 ERBB3 ERBB4 ERBIN ERC1 ERCC2 ERCC3 ERCC6 ERCC8 ERG ERH ERLIN2 ERMAP ERVW-1 ESR1 ESR2 ESRRA ETS1 ETV5 ETV6 EWSR1 EXO1 EXOSC10 EXOSC2 EXOSC5 EXOSC6 EXOSC9 EZH2 EZR FADD FAF1 FAF2 FAM120A FANCA FANCC FANCD2 FANCI FARSA FARSB FAS FASLG FASN FAU FBL FBXL5 FBXO11 FBXO21 FBXO25 FBXO3 FBXO5 FBXO6 FBXO7 FBXW11 FBXW4 FBXW5 FBXW7 FBXW8 FEM1B FEN1 FERMT2 FGFR1OP2 FH FHL1 FHL2 FIP1L1 FKBP1A FKBP3 FKBP4 FKBP5 FKBP8 FLG2 FLII FLNA FLNB FLNC FLOT1 FLOT2 FMNL1 FMR1 FN1 FOS FOXM1 FOXO1 FOXO3 FSCN1 FTH1 FTSJ3 FUBP1 FUBP3 FUS FXR1 FXR2 FYN FYTTD1 FZR1 G3BP1 G3BP2 G6PD GABARAPL1 GABARAPL2 GADD45A GANAB GAPDH GAPVD1 GAR1 GART GATA1 GATAD2A GATAD2B GCN1 GDI1 GDI2 GEMIN4 GEMIN5 GFAP GFPT1 GGA1 GIGYF2 GIT1 GLRX3 GLUD1 GLYR1 GMNN GMPS GNAI2 GNAI3 GNB1 GNB2 GNL2 GNL3 GOLGA2 GORASP2 GPN1 GPS1 GRB2 GRIP1 GRK2 GRK5 GRSF1 GRWD1 GSK3A GSK3B GSN GSPT1 GSR GSTK1 GSTP1 GTF2A1 GTF2B GTF2E1 GTF2E2 GTF2F1 GTF2H1 GTF2I GTF3C1 GTF3C3 GTF3C4 GTPBP4 H1-0 H1-1 H1-10 H1-2 H1-3 H1-4 H1-5 H2AC11 H2AC14 H2AC15 H2AC16 H2AC17 H2AC18 H2AC20 H2AC21 H2AC4 H2AC7 H2AC8 H2AX H2AZ1 H2AZ2 H2BC12 H2BC13 H2BC21 H2BC3 H3-3A H3-4 H3C1 H3C14 H3C6 H4C1 H4C11 H4C12 H4C13 H4C14 H4C15 H4C16 H4C2 H4C3 H4C4 H4C5 H4C6 H4C8 H4C9 HACD3 HACL2 HADHA HADHB HARS1 HAT1 HAX1 HBA1 HCFC1 HCK HDAC1 HDAC11 HDAC2 HDAC3 HDAC4 HDAC5 HDAC6 HDAC7 HDAC8 HDAC9 HDGF HDLBP HEATR1 HECW2 HELZ HERC2 HES1 HEXIM1 HGS HIF1A HIPK2 HIPK3 HK1 HK2 HLTF HMGA1 HMGB1 HMGB2 HNF4A HNRNPA0 HNRNPA1 HNRNPA2B1 HNRNPA3 HNRNPAB HNRNPC HNRNPCL1 HNRNPD HNRNPDL HNRNPF HNRNPH1 HNRNPH2 HNRNPH3 HNRNPK HNRNPL HNRNPM HNRNPR HNRNPU HNRNPUL1 HNRNPUL2 HP1BP3 HRAS HRNR HSD17B10 HSD17B12 HSF1 HSF2 HSP90AA1 HSP90AB1 HSP90B1 HSPA1A HSPA1B HSPA1L HSPA2 HSPA4 HSPA4L HSPA5 HSPA6 HSPA8 HSPA9 HSPB1 HSPBP1 HSPD1 HSPE1 HSPH1 HTATSF1 HTRA2 HTT HUWE1 HYOU1 IARS1 IARS2 ICAM1 IFIT3 IFT54 IGBP1 IGF1R IGF2BP1 IGF2BP2 IGF2BP3 IGSF8 IK IKBKB IKBKE IKBKG IKZF1 IL7R ILF2 ILF3 ILK IMMT IMPDH2 ING1 ING2 ING3 INPPL1 INSIG2 INSR INTS1 INTS3 IPO11 IPO4 IPO5 IPO7 IPO9 IQCB1 IQGAP1 IRAK1 IRF1 IRF2 IRF3 IRF5 IRF7 IRS1 IRS2 IRS4 ISG15 ISOC1 ITCH ITGA4 ITGB1 ITSN1 ITSN2 JAK1 JAK2 JUN JUNB JUND JUP KARS1 KAT2A KAT2B KAT5 KAT6A KAT7 KATNA1 KBTBD7 KCMF1 KCTD10 KDM1A KDM5A KDM5B KDM5C KEAP1 KHDRBS1 KHDRBS2 KHSRP KIF23 KIF2C KIF4A KIF5B KLC1 KLC2 KLF4 KLF5 KLHL12 KLHL13 KLHL15 KLHL22 KMT2A KMT5A KPNA1 KPNA2 KPNA3 KPNA4 KPNA6 KPNB1 KRAS KRR1 KRT1 KRT10 KRT13 KRT14 KRT16 KRT17 KRT18 KRT19 KRT2 KRT5 KRT6A KRT6B KRT75 KRT76 KRT8 KRT9 LAGE3 LAMP2 LAMTOR3 LARP1 LARP4 LARP4B LARP7 LARS1 LAS1L LATS1 LATS2 LBR LCK LDHA LDHB LEO1 LGALS1 LGALS3BP LIG3 LIG4 LIMA1 LIMK1 LLGL1 LMAN1 LMNA LMNB1 LMNB2 LNX1 LONP1 LPP LRIF1 LRPPRC LRRC47 LRRC59 LRRK2 LRSAM1 LSM1 LSM12 LSM2 LSM3 LSM4 LUC7L LUC7L2 LUC7L3 LYAR LYN LZTR1 MACF1 MACROH2A1 MAD2L1 MAFG MAGEA11 MAGEB2 MAGED1 MAGED2 MAGOH MAP1B MAP1LC3A MAP1LC3B MAP2 MAP2K1 MAP2K3 MAP2K4 MAP2K7 MAP3K1 MAP3K11 MAP3K14 MAP3K3 MAP3K5 MAP3K7 MAP4 MAPK1 MAPK10 MAPK13 MAPK14 MAPK3 MAPK6 MAPK7 MAPK8 MAPK8IP2 MAPK9 MAPRE1 MAPT MARCKS MARK2 MARK4 MAT2A MAT2B MATR3 MAVS MAX MBD1 MBD3 MBNL1 MCCC1 MCCC2 MCL1 MCM10 MCM2 MCM3 MCM4 MCM5 MCM6 MCM7 MCMBP MCRS1 MDC1 MDH1 MDH2 MDM2 MDM4 MDN1 MEAF6 MECP2 MED1 MED12 MED14 MED16 MED17 MED21 MED23 MED24 MED25 MED28 MED4 MED6 MED7 MED9 MEF2A MEF2C MEF2D MEN1 MEPCE MET MFAP1 MGA MGMT MID1 MIF MKI67 MKNK2 MLH1 MME MMS19 MNAT1 MOB1A MOB4 MORF4L1 MORF4L2 MOV10 MPG MRE11 MRPL1 MRPL10 MRPL11 MRPL12 MRPL14 MRPL15 MRPL19 MRPL2 MRPL23 MRPL24 MRPL28 MRPL37 MRPL38 MRPL39 MRPL4 MRPL41 MRPL43 MRPL44 MRPL45 MRPL49 MRPL58 MRPS15 MRPS16 MRPS18B MRPS21 MRPS22 MRPS23 MRPS26 MRPS27 MRPS28 MRPS34 MRPS7 MRPS9 MRTO4 MSH2 MSH6 MSN MST1R MTA1 MTA2 MTA3 MTCH2 MTDH MTHFD1 MTOR MTREX MYB MYBBP1A MYC MYCBP MYCBP2 MYD88 MYH10 MYH14 MYH9 MYL12A MYL12B MYL6 MYO1B MYO1C MYO1D MYO1E MYO6 MYOD1 NAA38 NACA NACC1 NAE1 NAP1L1 NAP1L4 NAPA NARS1 NASP NAT10 NBN NBR1 NCAPD2 NCBP1 NCOA1 NCOA2 NCOA3 NCOA6 NCOR1 NCOR2 NCSTN NDEL1 NDRG1 NDUFA5 NDUFA7 NDUFA9 NDUFS1 NDUFS2 NDUFS3 NDUFV1 NEDD4 NEDD4L NEDD8 NEFH NEK2 NEK6 NELFB NELFCD NENF NF1 NFE2L2 NFKB1 NFKB2 NFKBIA NFX1 NFYA NFYB NFYC NHERF1 NHP2 NIF3L1 NIFK NIPSNAP2 NKRF NLK NME1 NME2 NMT1 NOC2L NOLC1 NONO NOP14 NOP2 NOP56 NOP58 NOS2 NOS3 NOTCH1 NPEPPS NPLOC4 NPM1 NR0B2 NR1H3 NR1I2 NR2C1 NR3C1 NR4A1 NRF1 NRIP1 NSD2 NSF NSFL1C NSUN2 NTPCR NTRK1 NUB1 NUBP2 NUCLEOLIN NUDC NUDCD2 NUDT1 NUDT16L1 NUDT21 NUFIP2 NUMA1 NUP107 NUP133 NUP153 NUP155 NUP188 NUP205 NUP210 NUP214 NUP50 NUP62 NUP88 NUP93 NUP98 NXF1 OGA OGT OLA1 OPA1 OPTN ORC2 ORC4 ORC6 OS9 OSBP OSGEP OSTF1 OTUB1 OXSR1 P3H1 P4HA1 P4HB PA2G4 PAAF1 PABPC1 PABPC4 PABPN1 PACRG PAF1 PAFAH1B1 PAFAH1B2 PAFAH1B3 PAICS PAK1 PAK2 PAK4 PAN2 PAPOLA PARD3 PARK7 PARP1 PAWR PAXIP1 PBK PBRM1 PC PCBD1 PCBP1 PCBP2 PCGF1 PCGF2 PCGF3 PCGF6 PCK1 PCMT1 PCNA PDCD10 PDCD11 PDCD4 PDCD5 PDCD6 PDCD6IP PDE4D PDE4DIP PDGFRB PDHB PDIA3 PDIA4 PDIA6 PDLIM5 PDLIM7 PDPK1 PDS5A PDS5B PDXK PELO PELP1 PES1 PEX14 PFAS PFDN1 PFDN2 PFDN5 PFKL PFKM PFKP PFN1 PGAM5 PGD PGK1 PGR PGRMC1 PHAX PHB1 PHB2 PHC2 PHF1 PHF5A PHF8 PHGDH PHKG2 PI4KA PIAS1 PIAS2 PIAS3 PIAS4 PICALM PIK3CA PIK3R1 PIK3R2 PIM1 PIN1 PINK1 PINX1 PJA1 PKM PKN1 PKN2 PKP2 PLCG1 PLEC PLIN3 PLK1 PLOD1 PLOD2 PLOD3 PLRG1 PLSCR1 PML PMS1 PMS2 PNKP PNN PNO1 PNP POGZ POLA1 POLD1 POLH POLR1A POLR1C POLR2A POLR2B POLR2C POLR2D POLR2E POLR2G POLR2H POLR2J POP1 POT1 POU2F1 POU5F1 PPA1 PPAN PPARG PPARGC1A PPIA PPIB PPID PPIH PPIL1 PPM1B PPM1G PPP1CA PPP1CB PPP1CC PPP1R10 PPP1R12A PPP1R8 PPP2CA PPP2CB PPP2R1A PPP2R1B PPP2R2A PPP2R2B PPP2R2D PPP2R5C PPP4C PPP5C PPP6C PPP6R1 PPP6R3 PPT2 PQBP1 PRAME PRC1 PRDX1 PRDX2 PRDX3 PRDX4 PRDX5 PRDX6 PRKAA1 PRKAA2 PRKACA PRKACB PRKAR1A PRKAR2A PRKCA PRKCB PRKCD PRKCE PRKCI PRKCZ PRKD1 PRKDC PRKN PRKRA PRMT1 PRMT3 PRMT5 PRP4K PRPF19 PRPF3 PRPF31 PRPF39 PRPF4 PRPF40A PRPF6 PRPF8 PRPSAP1 PRRC2A PRRC2C PRSS3 PSAP PSAT1 PSEN1 PSEN2 PSIP1 PSMA1 PSMA2 PSMA3 PSMA4 PSMA5 PSMA6 PSMA7 PSMA8 PSMB1 PSMB2 PSMB3 PSMB4 PSMB5 PSMB6 PSMB7 PSMB8 PSMC1 PSMC2 PSMC3 PSMC4 PSMC5 PSMC6 PSMD1 PSMD10 PSMD11 PSMD12 PSMD13 PSMD14 PSMD2 PSMD3 PSMD4 PSMD5 PSMD6 PSMD7 PSMD8 PSMD9 PSME1 PSME2 PSME3 PSPC1 PTBP1 PTBP2 PTBP3 PTCD3 PTEN PTGES3 PTGS2 PTK2 PTK2B PTMA PTPA PTPN1 PTPN11 PTPN14 PTPN23 PUF60 PUM1 PUM3 PURA PURB PWP1 PWP2 PXN PYCR1 PYM1 QKI QPCT RAB10 RAB11A RAB14 RAB1A RAB1B RAB5A RAB5C RAB7A RAC1 RAC2 RACK1 RAD18 RAD21 RAD23A RAD23B RAD50 RAD51 RAE1 RAF1 RALY RAN RANBP1 RANBP2 RANBP3 RANBP9 RANGAP1 RAP1B RAP1GDS1 RARA RARS1 RASA1 RASSF1 RAVER1 RB1 RB1CC1 RBBP4 RBBP5 RBBP6 RBBP7 RBBP8 RBCK1 RBFOX2 RBL1 RBL2 RBM10 RBM14 RBM15 RBM17 RBM23 RBM25 RBM28 RBM3 RBM39 RBM4 RBM42 RBM4B RBM7 RBM8A RBMX RBMXL2 RBX1 RCBTB1 RCC1 RCC2 RCHY1 RCN1 RCN2 RCOR1 RCOR3 RDX RECQL5 RELA RELB REST RFC1 RFC2 RFC4 RFC5 RFWD3 RHOA RHOT2 RICTOR RIF1 RING1 RIOK1 RIOK2 RIPK1 RIPK2 RMDN3 RNF10 RNF11 RNF111 RNF114 RNF115 RNF126 RNF168 RNF185 RNF2 RNF20 RNF4 RNF40 RNF7 RNF8 RNH1 RNMT RNPS1 RPA1 RPA2 RPA3 RPAP1 RPAP3 RPL10 RPL10A RPL10L RPL11 RPL12 RPL13 RPL13A RPL14 RPL15 RPL17 RPL18 RPL18A RPL19 RPL21 RPL22 RPL23 RPL23A RPL24 RPL26 RPL26L1 RPL27 RPL27A RPL28 RPL29 RPL3 RPL30 RPL31 RPL32 RPL34 RPL35 RPL35A RPL36 RPL36A RPL36AL RPL37 RPL37A RPL38 RPL4 RPL5 RPL6 RPL7 RPL7A RPL7L1 RPL8 RPL9 RPLP0 RPLP1 RPLP2 RPN1 RPN2 RPP30 RPS10 RPS11 RPS12 RPS13 RPS14 RPS15 RPS15A RPS16 RPS17 RPS18 RPS19 RPS2 RPS20 RPS21 RPS23 RPS24 RPS25 RPS26 RPS27 RPS27A RPS27L RPS28 RPS29 RPS3 RPS3A RPS4X RPS5 RPS6 RPS6KA1 RPS6KA3 RPS6KA5 RPS6KA6 RPS6KB1 RPS7 RPS8 RPS9 RPSA RPTOR RRBP1 RRM1 RRP12 RRP1B RRP7A RRS1 RSF1 RSL1D1 RSU1 RTF1 RUNX1 RUNX2 RUVBL1 RUVBL2 RXRA RYBP RYK S100A10 S100A7 S100A8 S100A9 SAE1 SAFB SAFB2 SAMHD1 SAP18 SAP30 SAP30BP SARNP SARS2 SART1 SART3 SAT1 SATB1 SCAF11 SCAMP3 SCO2 SDF4 SDHA SDHB SEC13 SEC16A SEC22B SEC23A SEC23B SEC24A SEC24C SEC61A1 SEC61B SENP1 SENP3 SERBP1 SERPINB9 SERPINH1 SERTAD1 SET SETDB1 SF1 SF3A1 SF3A2 SF3A3 SF3B1 SF3B2 SF3B3 SF3B4 SF3B6 SFN SFPQ SFXN1 SGK1 SGTA SH3GL1 SH3GL2 SH3GLB1 SH3KBP1 SHC1 SHKBP1 SHMT1 SHMT2 SIAH1 SIAH2 SIN3A SIN3B SIRT1 SIRT2 SIRT3 SIRT5 SIRT7 SKI SKIC8 SKIL SKP1 SKP2 SLC16A1 SLC25A1 SLC25A10 SLC25A11 SLC25A13 SLC25A3 SLC25A4 SLC25A5 SLC25A6 SLC3A2 SLIRP SLTM SLU7 SLX4 SMAD1 SMAD2 SMAD3 SMAD4 SMAD5 SMAD6 SMAD7 SMAD9 SMARCA2 SMARCA4 SMARCA5 SMARCAD1 SMARCB1 SMARCC1 SMARCC2 SMARCD1 SMARCD2 SMARCE1 SMC1A SMC2 SMC3 SMC4 SMCHD1 SMG1 SMN1 SMNDC1 SMU1 SMURF1 SMURF2 SMYD3 SNAI1 SNAP23 SNCA SND1 SNIP1 SNRNP200 SNRNP40 SNRNP70 SNRPA SNRPA1 SNRPB SNRPB2 SNRPC SNRPD1 SNRPD2 SNRPD3 SNRPE SNRPF SNRPG SNU13 SNW1 SNX3 SNX6 SOCS1 SOCS3 SOD1 SON SOS1 SOX2 SP1 SP100 SP3 SPART SPEN SPIN1 SPOP SPRY2 SPTAN1 SPTBN1 SQSTM1 SRC SREBF1 SREBF2 SREK1 SRP14 SRP68 SRP72 SRP9 SRPK1 SRPK2 SRPK3 SRPRB SRRM1 SRRM2 SRRT SRSF1 SRSF10 SRSF11 SRSF2 SRSF3 SRSF4 SRSF5 SRSF6 SRSF7 SRSF8 SRSF9 SSB SSBP1 SSR1 SSR4 SSRP1 ST13 STAG1 STAG2 STAM STAM2 STAT1 STAT3 STAT5A STAT6 STAU1 STIP1 STK11 STK24 STK25 STK26 STK3 STK38 STK4 STMN1 STOM STOML2 STRAP STRBP STRIP1 STRN STRN3 STRN4 STUB1 STX7 SUB1 SUGP1 SUGT1 SUMO1 SUMO2 SUMO3 SUMO4 SUPT16H SUPT5H SUV39H1 SUZ12 SVIL SYK SYNCRIP SYVN1 TAB1 TAB2 TADA2A TAF1 TAF15 TAF1B TAF6 TAF9 TAGLN2 TAL1 TARDBP TARS1 TAT TBCB TBCD TBK1 TBL1XR1 TBL2 TBP TCEA1 TCEA2 TCERG1 TCF3 TCF4 TCF7L2 TCOF1 TCP1 TDG TDP2 TECR TELO2 TERF1 TERF2 TERF2IP TERT TFAM TFAP2A TFAP2C TFAP4 TFDP1 TFG TFRC TGFBR1 TGFBR2 TGM2 THOC1 THOC2 THOC6 THRA THRAP3 TIA1 TIAL1 TIMM13 TIMM50 TINF2 TJP1 TJP2 TK1 TKT TLE1 TLN1 TMED10 TMED9 TMOD3 TMPO TNF TNFAIP3 TNFRSF1A TNK2 TNPO1 TNRC6B TOB1 TOE1 TOLLIP TOM1L1 TOMM34 TOMM40 TOMM70 TONSL TOP1 TOP2A TOP2B TOPBP1 TOPORS TP53 TP53BP1 TP53BP2 TP53RK TP63 TP73 TPD52L2 TPI1 TPM1 TPM3 TPM4 TPR TPT1 TPX2 TRA2A TRA2B TRAF1 TRAF2 TRAF3 TRAF4 TRAF6 TRAP1 TRIB3 TRIM21 TRIM23 TRIM24 TRIM25 TRIM26 TRIM27 TRIM28 TRIM32 TRIM33 TRIM37 TRIM39 TRIM5 TRIM63 TRIP12 TRIP13 TRIP6 TRMT112 TRMT1L TRMT2A TRRAP TSC1 TSC2 TSC22D1 TSG101 TSLIG3A TSLIG3B TSR1 TTC1 TTLL12 TTN TUBA1A TUBA1B TUBA1C TUBA3C TUBA4A TUBB TUBB1 TUBB2A TUBB2B TUBB3 TUBB4A TUBB4B TUBB6 TUBG1 TUFM TUT4 TWF2 TXN TXNDC5 TXNL1 TXNRD1 TYK2 TYMS U2AF1 U2AF2 U2SURP UBA1 UBA2 UBA5 UBA52 UBAP2L UBASH3B UBB UBC UBD UBE2A UBE2B UBE2C UBE2D1 UBE2D2 UBE2D3 UBE2D4 UBE2E1 UBE2E2 UBE2E3 UBE2H UBE2I UBE2J1 UBE2K UBE2L3 UBE2M UBE2N UBE2S UBE2V1 UBE2V2 UBE2W UBE3A UBE3C UBE4B UBL4A UBQLN1 UBQLN2 UBQLN4 UBR1 UBR4 UBR5 UBTF UBXN1 UBXN6 UBXN7 UCHL1 UCHL3 UCHL5 UFD1 UFM1 UGGT1 UGP2 UHRF1 UHRF2 UIMC1 UNC45A UPF1 UPF2 UPF3B UQCRB UQCRC1 UQCRC2 USF1 USP10 USP11 USP14 USP15 USP19 USP2 USP21 USP25 USP28 USP34 USP39 USP4 USP5 USP7 USP8 USP9X UTP14A UTP20 VAMP2 VAPA VAPB VARS1 VASN VASP VAV1 VAV2 VBP1 VCAM1 VCL VCP VDAC1 VDAC2 VDAC3 VDR VHL VIM VPS26A VPS35 VPS4B VRK1 VTA1 VTN WAPL WARS1 WAS WBP4 WDHD1 WDR1 WDR12 WDR18 WDR26 WDR33 WDR36 WDR4 WDR48 WDR5 WDR6 WDR77 WDR82 WEE1 WIZ WNK1 WRN WRNIP1 WWOX WWP1 WWP2 XAB2 XIAP XPC XPO1 XPO5 XPO7 XPOT XRCC1 XRCC4 XRCC5 XRCC6 XRN1 XRN2 YAF2 YAP1 YBX1 YBX3 YEATS4 YES1 YLPM1 YTHDC1 YTHDC2 YTHDF1 YTHDF2 YWHAB YWHAE YWHAG YWHAH YWHAQ YWHAZ YY1 YY1AP1 ZAP70 ZBTB16 ZBTB2 ZC3H11A ZC3H13 ZC3H18 ZC3HAV1 ZCCHC3 ZCCHC8 ZEB2 ZFP36 ZFR ZHX1 ZMYM2 ZMYM3 ZNF24 ZNF281 ZNF326 ZNF638 ZNF687 ZNRD2 ZPR1 ZRANB2 ZWINT ZYG11B ZYX
